Gene lists read by software from the paper's tables and supplementary files (Rummagene). Names were converted to human gene symbols, whatever the organism studied; row order is not kept.

Genes (376): LAMP2 CDR2 SLC25A5 CHP2 CSAD PRKAR1B PRMT2 SHMT1 ST6GALNAC4 PCOLCE TCEAL3 MAST4 PARP9 NARS1 FOXA2 GHITM PRAG1 SLC25A43 GYG2 HDHD2 ATG4A GABRA1 PNPLA6 SESN1 ALCAM PPT1 H2BC9 AP1S1 GPRASP3 RNF170 ARSA WDR7 ACO1 RGS10 JPH3 APOBEC3B ACAT2 UBXN2A CXADR ZDHHC6 ACSL4 SNN UBE2F UQCRC2 DUSP10 ALDH3B2 DIAPH2 PSAT1 CAMK1 CTDSP1 HAUS1 FADS1 NKRF OLFML2A GAL UTP14A SOWAHC ARMCX6 HES6 RAB18 SNRNP40 A4GALT ROMO1 PDZD2 FXYD6 ATP6V0A4 LANCL1 ISL1 PDE4B CLDN23 ARHGAP10 DDX46 ADD3 GLA EHF HSD17B12 SAMD9 CCDC117 GPX3 COX6C HPRT1 TAP2 MRM2 ST8SIA4 APOE ATP8B1 PLS3 PRPS1 MOCS1 RHOBTB3 STBD1 RPL39 FOXRED2 AQP3 HERC6 SMC2 IER3IP1 CXXC1 WIPF1 GPR137 SDK2 HS6ST2 KIAA1217 CHST12 CNN2 E2F5 SCLY RETREG1 ARMCX5 DDR1 XBP1 SPDEF NTAN1 MB NELL2 PPP2CB CYBRD1 AK1 ECHDC3 PODXL LIMCH1 FBXO15 ETNK1 CALB2 EXO5 TCEAL1 ENTREP3 UHRF1 UBE2C CSRP2 VPS54 SLC25A23 TWF2 CNDP2 PMEL AIFM1 BEX3 RGS16 TIMM8A GATA3 TTC38 ALKBH3 LY6E HNRNPH2 CGN VPS4B TMEM45A FOXD2 CAT PDCD4 FZD4 MXRA7 MICB ECHS1 GRAMD4 SORL1 PAQR8 RPL36 ARL4A FAM167A MORF4L2 GALNT18 DBN1 LPGAT1 IER5L ATP7B RAB26 STAT1 PRSS8 SYBU OCRL MTARC1 NCAM2 UBAC1 MT1F ACACB BNIP3L POF1B SP110 TCEAL4 TMEM191B GPER1 IFI6 SACK1B ZNF75D MYT1 ZNF250 MMGT1 ZMIZ1 PACSIN1 TNFRSF18 CYB5A MBD2 EVL CTNNAL1 MALT1 TUBB2B CLN3 TUBB3 CCNA1 CMTM3 SOCS3 PAOX ECH1 CPE ELFN2 ANKRD39 FAM174A CALM3 LGALS3BP PRAME TCIRG1 EXOSC3 S100A4 HOXC13 DHRS11 ZNF280C EEF1D B2M TTC39C OAS1 FUT8 DSC2 SLC30A3 GALE TMEM62 ENOX2 KCNK5 BAG3 STAG2 ZBTB33 ATOSA TMEM64 ABCC6 CCNG2 SEMA3E SPRED1 NUDT1 CA5A UBE2D4 E2F2 ENG TCN1 CRELD2 IGFLR1 YAP1 EPN2 ACSS3 TOMM40 TMTC3 SLC25A30 SCNN1G CHKA AGR2 GNG7 CTNNA1 PLSCR1 NFIA GINS2 SIAH2 GRHL2 CCDC28B ZNF7 ACKR3 HSCB LPAR5 MAD2L2 TTC12 ODAD3 MESP1 MFAP2 ACYP2 ATP11C SPEN MDK PARD6A REEP2 SPATS2L C1QTNF9B PHF19 RAB31 IGFBP6 KLHL36 MOCOS GPRASP2 ZNF185 PSMD10 ARFGEF3 DEF8 IFNLR1 PCMTD1 SLC7A2 NR2F2 PBX3 C1GALT1C1 SIDT1 HIBADH SLC2A4RG RBPMS2 FXR1 MAP4K2 OSBPL5 TNFRSF19 CABYR TENT5A TRIM37 SLC7A8 STK31 SCO2 CUL4B ASCL1 BEX5 UBE2A IRF9 PGRMC1 MSRB2 ATP5F1A ARPC1A LHX2 UPF3B IAH1 CCDC83 EIF2AK2 PTGES SNX8 YWHAH GTSE1 PIGN NES MIPEP FECH PCED1B PARP12 PHYH DDHD2 CENPM ABCA7 RTL8C GCHFR JMJD1C RND2 PWWP3B COCH RTL8B ARMCX3 CYP27B1 AMMECR1 BEX4 CERS4 RAB32 CSTF3 SUSD1 IFIH1 LMCD1 TTC39B GDPD3 CCDC136 HBP1 CERK TSC22D3 ALG13 SHOC2 SARAF TBC1D9 IFIT1 FUT9 SLC8B1 RBMX2 ACSL3 SLC7A6 FKBP1A CPSF4 SINHCAF RTL8A ALDH3B1 CTSV
Column: oncotarget-08-103415-s002.xlsx-MFC-7_DEGs-Genes_with_significantly_different_expression_between_parental_MCF-7_and_GATA3_WT_clones_with_adjusted_P_value_0_05
Caption: tubulin, which has been associated in some studies with paclitaxel resistance (Figure 4 and **Supplementary Table 1**)

Genes (432): ZNF613 WBP1 ANG MTARC2 TMEM256 LIMCH1 SUMF2 LPP GNPDA2 SLC35A1 PRICKLE4 MT1X UQCR10 NDUFA13 MTARC1 NAAA PINK1 PRRT3 NBL1 TWIST1 YPEL3 BASP1 DUSP1 PARP10 STAT6 ATP1B1 HEBP1 ATP1B3 HSPE1 H2AC18 DBI PMP22 CARD19 TAPT1 DNPH1 RAC2 ZNF415 CNIH4 DHRS1 GSTM3 OSTC PTPN14 MT1G F3 MUL1 VTCN1 ENC1 CYB561A3 CAMK2N1 SLC50A1 TSPYL2 C1orf115 IFI27L2 MT2A ISOC1 DNAJB2 CADM1 LRRN1 MGST2 CRYZ PHPT1 RAB13 ATP7B PTGR1 MGST1 POLR2G PRODH ZFP36L2 NCAM2 LPCAT4 NUDT22 SMCO4 RIDA CES4A FBP1 FGD3 NME7 TUBB2A HMGCS2 PDRG1 BMP4 EFNB2 NICN1 TCEAL3 CAB39L SPSB3 MXD4 MTURN OARD1 CYBRD1 C1orf74 ESD ARID1A CMBL SRARP TMSB15A RAP1GDS1 STIM1 LXN TUBA4A PKIB UROD NSMAF IDNK FOS PFDN6 VIPR1 SMIM14 TIMM17B NME4 QPRT CTSV TSC22D1 DUT COQ5 KLF9 TGFB3 SSTR2 SLC46A3 MRFAP1 SPOPL FOXO4 AIG1 CHLSN WDR26 RPS29 PNPLA7 CCNG2 DPM3 ACOX1 DBNDD2 G6PC3 FGGY TERF1 TFAP2A CCDC92 RABAC1 SERTAD4 ROMO1 MCCC1 PCNX4 TERF2IP SYBU CYP1B1 ANKRD50 CFAP68 ARHGAP1 GAR1 BBX TMEM179B AK3 SPTSSA PSMB8 PLEKHA2 ENPP5 HSD17B8 CYP2J2 ARHGAP10 RARRES1 IDUA BEX3 ACSL3 RAP1GAP FAT1 THNSL2 C1orf116 CLDN14 RNF128 CDKN3 ZDHHC4 PDLIM3 TMEM62 YBX3 PSMD8 MAGED2 SNRNP25 ARMCX6 FDPS FBXO32 TMEM216 EIF2AK2 SMIM19 MRPL16 HADH SLC22A23 BCL11B ST6GAL1 ARID5B PARD6A SLC25A23 MAGED1 FGFR4 CYP4B1 TPD52L1 TMEM135 VAV3 TMSB10 ALCAM SPIN4 CYSTM1 RHBDD2 IL18 NREP PDCD4 SLC44A3 TRPS1 ZSCAN18 OVOL2 CYB5R1 AFF3 MSRA SLBP NECAB3 FAM241A AGR2 H2BC21 RXRA ID2 PRAG1 DUSP14 HOPX GCA ROR2 HCAR1 SMPDL3A NR4A2 CD44 PIGX SH3D19 FLOT1 CITED2 TP53I3 PRRG2 NIPAL3 NDRG1 MLLT11 GLRX5 LEPROT TFCP2 DERA SCAND1 PTOV1 CYB5D2 CPE PLS1 ACTA2 H2AC6 DNAJC4 TMEM33 STOM ARHGAP44 RCN1 PARP14 FOXN3 CYB5R3 ARHGEF3 RND3 SGCE ALDH6A1 PARP9 RMI2 FAM110B ADM TCEA3 EID2 ZNF302 DNMT3B HIPK2 S1PR3 RELL1 MPLKIP SOCS2 MIF4GD SAT1 CREB3L4 DYRK4 RIPPLY3 CXCR4 FAIM SCPEP1 KRABD3 RNASET2 HDDC2 KHDRBS3 PPT1 SCIN SOWAHC GPRC5C CD82 GSTA4 RPL34 TENT5A MBOAT1 RTL8C DENND11 BLVRA NIPSNAP2 BCAS1 ACSL1 NUDT1 HDGFL3 GSTM1 EXOSC8 HOXC13 RAI14 POLR1H NINJ1 IFI35 SELENOP PTTG1 TSC22D2 KLHDC9 ECI2 ATP1A1 S100A4 FRMD6 PRICKLE2 ABCA3 RGS2 SLC3A2 ZBTB4 ARMCX3 TCEAL1 TOMM34 RHOBTB3 S100A13 GCNT1 CASZ1 POLR3GL DHRS4 COL3A1 ATP6V0E1 TRPV6 OCIAD2 ACTG2 MAGEH1 H2BC5 SCRN1 ZNF32 MPST TINF2 ADIRF ALPP GON7 YPEL5 ZNF358 PLEKHF1 MLKL KCNK1 EBAG9 NNT LDAF1 COL4A5 MYO1B MAPKAP1 DCXR HIBADH BLCAP LYSET PALLD AKR7A2 BIK SOWAHA NAMPT H4C8 COL1A1 CD9 SYNE4 UGT1A6 H1-2 HGD NMRK1 NT5C3A AGA GRB2 RNASE4 INHBB TENT5B SBK1 TUFT1 SLC49A4 NPC2 SNURF DEGS1 VKORC1 SKP2 CAMLG PLIN3 FAH ZFAND5 TMPRSS3 SLC40A1 CNIH2 B2M SC5D SLC38A2 AP1G2 MAPK13 CABLES1 DMKN AADAT CCDC106 ZNF185 TRAPPC2L NRSN2 BNIPL CTSB IMMP2L NCAPG SERTAD2 HINT1 CLCA2 H2BC12 IGFBP2 GSTO2 CDC123 CCNA2 TMEM120A LMO4 TSC22D3 MAFB OLFML3 PON3 TMEM60 TMEM38B HBP1 TMEM42 ATP2B4 PPP1R35 GALNT10 RAB5C H2AJ
Column: oncotarget-08-103415-s002.xlsx-CAMA1_DEGs-Genes_differentially_expressed_by_1_25_fold_between_parental_CAMA1_cells_and_GATA3_mutant_knock-in_clone
Caption: tubulin, which has been associated in some studies with paclitaxel resistance (Figure 4 and **Supplementary Table 1**)

Genes (509): LGALS3BP PRDM4 MZT1 ZNF217 TRAK2 TIMP1 APP ACAT2 PPP6R3 KIF11 SOX4 CBX4 IFNGR2 EAF1 DNAJC9 SMC4 IMPA2 HSP90B1 PAPLN NSMF TEDC2 SLC7A6 GLDC HELZ2 FHL2 CD2AP PROSER2 CAPN2 ITGB4 ADCY6 NUP107 DR1 RCAN1 TUBB3 LFNG ARL2 PSMB10 CLIC4 TJP3 ACTB DNMT1 MYH10 SLC12A2 OSBPL8 ADAM15 PHRF1 SLF2 PYGB FOXD2 CKAP4 HBA2 MOCS2 PKMYT1 TGIF2 DDX50 CDK2 TNFRSF21 RETREG1 CCNO PPP1R2 COXFA4L3 HNRNPA2B1 SEMA3C ASS1 HSP90AB1 PLEKHG4 ZMIZ1 BCOR KYNU LHPP FARP1 SLC39A6 STIL FAM241B CCND1 MLXIPL TAGLN2 ZNF511 CKB CDC25B PAQR4 RPS24 ADA MYH9 COL18A1 ANKRD16 CDK1 POTEF EEIG1 UBAP1 PRR15L BCAR3 RFX5 GNG10 RHOT1 CAMK2G ODC1 TLE5 UBL3 CAMSAP2 TAPBP PSME4 DEF8 BLOC1S1 IRF2BP2 TRIP12 PTPN11 MYG1 HES2 BGN ALDH5A1 PHLDA1 SYTL2 EXT1 SHMT2 MAPT BAMBI OAT ATP5MC1 VEZT SLC66A3 MAP3K1 RGS10 SIDT2 PRKAG2 ADD3 GFOD1 TMBIM6 GNG4 TOMM20 MAP3K20 SRC PGAM1 STEAP3 EVL SINHCAF CNDP2 EDN1 TMEM97 MPZL2 CCL2 CREBZF CAMK2B AHCY SORBS3 SLC25A10 FOXC1 CADPS2 ATP6V1B1 GPI STK39 ESR1 ANXA11 RASL11B FBXO5 TRIM8 CHAF1B GREB1 C1QBP PACSIN1 TFF1 MMS19 OLFM1 MYB SUMO3 LARGE1 BRWD1 AGPAT2 PROM2 LDOC1 NAB1 CDH3 MFGE8 TMEM268 CAP2 CPT1A CSE1L KREMEN2 IRX2 HACD2 TCF3 ARHGEF2 HSPB8 SIPA1L2 CEBPG RPUSD4 MGP CXCL16 NAPRT CCNF SCARA3 SCARB1 ARHGAP39 KCNH1 KDELR3 ITGB5 RAB32 CDR2 KIF20B EXOC6 KLHL42 PRPH RABGGTB C3orf70 ATP5ME KLF6 PHYH FZD4 GOLM1 HES6 TXNRD1 AZGP1 PABPC4 CTSH ANXA7 SLC16A3 CRABP2 SLC5A8 SCML1 PLS3 AP3M1 BUB3 NIBAN1 TPM4 ANGPTL4 MYL12A GDF15 SEC24C ALDOA UROS KCTD3 PAM STING1 GBP2 FLNB MOB3B CDC42EP5 SLC37A1 NFKBIA EIF4A1 NDFIP1 CDK5R1 CXXC5 MCM5 SERPINH1 FERMT2 TMEM123 MRPL43 UHRF1 KRT80 B4GALT5 TFF3 DNAJC22 S100P EVA1C NAP1L1 FRS2 KRT81 BCL2L13 HYAL1 HSPA8 SLC5A6 ARPP19 MTRF1L ADARB1 CAVIN1 MTMR11 PDGFB DPCD TPM3 GATD3 CERCAM PLXNB2 ADCK2 ABAT COX10 GDPD3 BNIP3 TIMELESS ZDHHC1 CCT2 CUX1 DRAM1 AKR7A3 PNPLA6 CDV3 TYMP IER3 TMPRSS2 CLIP1 HNRNPAB S100A9 STX2 BORCS7 CFLAR MTSS1 TMEM170B ARL1 SNRPF TNIP1 CELSR2 PAGR1 ECM1 ISG20 SCNN1A HENMT1 PLPP2 RRP12 MANF SLC2A6 KRT8 NOMO3 RAB11FIP1 MAPK6 NOTCH1 C2CD2 PHLDA2 SLC7A5 EYA2 HNRNPH1 LSS PCED1B RPS15A MRPS35 BCL6 TM7SF2 ANLN TNFRSF10B TBC1D9 KLF13 TRIM44 MYOF RACGAP1 PDCD2L CDK4 FNDC3B LARP4 TMEM132A PPP1CB TJP1 SUSD2 TMEM205 CMPK1 ADM2 KIF22 KDM2B ELF4 CARD10 ELF5 PLEKHA1 GNS IRF1 RAC1 NOLC1 TRIL HIGD1A CALM1 TSPAN3 CLCC1 RHOQ DNAJC12 IER5 NCS1 EEF2 MBTPS1 NDUFA7 RPL26 LRIG1 TDG KANSL2 GSE1 TENT5C TMPO S100A8 PCDH19 HMGCS1 BACE2 NHP2 SMC3 JMJD1C SLC29A2 TXNIP DOCK6 MIS18A NFKB2 TBCB CAST FADS1 MYC TIMP2 PLA2G4C COL6A1 KIFBP VPS37C GPT2 CHCHD7 POLR3A PPP3CC KIFC2 PODXL ADAP1 LYPD6B NOP58 HNRNPH3 AOX1 STK24 GNA12 EGLN2 TRAF5 DRAM2 GGCT AIF1L PNPLA2 HOXC4 COL16A1 FSTL3 UFM1 SLC9A2 GRK2 NMD3 MICB GPSM2 ITSN1 VEGFB CANT1 ANO6 CBX2 KCNF1 CKMT1A TNFRSF12A STMN3 DPH2 GOT1 PRSS8 EHF DHX32 CCDC9B ASCC3 SLC7A1 MCM2 CACNA1H XPOT RHOV CEACAM6 SLPI RABEP1 CPD MCM7 CD46 KLF2 MEF2D ACKR3 EFNA1 ZNF598 SHANK3 SIGMAR1 VASN SLC8B1 AMFR YES1 DDX21 BMP7 SHTN1 SAC3D1 PTPRU CEBPD GTF2I RAP2A NUP205 ARRB1 GGPS1 IL6ST RASD1 PDXK SOX9 ALDOC RAP2C ATP5MK OPTN MYADM FBXL16 CBX5 SLC9D1 RAD21 QSOX1 KCNIP3 MRPL42 CEP55 PPTC7 RRM2 KRT18 TRIM7 TARBP2 ABLIM1 CMIP FRMD8 DENND2D CEBPB KIF1A DPYSL2 IRAK1 SACK1A P4HA1 FGFR3 MDK CDH1 RNF39 MMD RPL21
Column: oncotarget-08-103415-s002.xlsx-CAMA1_DEGs-Unnamed_8
Caption: tubulin, which has been associated in some studies with paclitaxel resistance (Figure 4 and **Supplementary Table 1**)

Paper: PMC5732738
